Paper: PMC8631335
Source: Rummagene, which extracts columns of genes from supplementary tables. Genes are given as human symbols even where the study used another organism, and not in the table's order.

Column: Table_8.xlsx-fig5A-Unnamed_0
Caption: Orignal data for Figures 5A, B   Click here for additional data file
Genes (13): IFNG, S1PR4, FOXO3, CCND1, FOXO1, IRAK2, CCL4, IL18RAP, ROCK1, CCL5, CD8A, IL2RB, JARID2

Column: Table_6.xlsx-picked_up_genes-Symbol
Caption: the CD8high+ T cells population as could be expected ( Figures 3D, F and **Supplementary File 6**)  Pathways for profile 0 or profile 7 gene enrichment, and picked up immune genes expression analysis  Click here for additional data file
Genes (25): PIK3R1, CCL1, IL21R, S1PR4, FASLG, CCL20, LY96, IL18RAP, FOXO3, CX3CR1, ROCK1, TLR4, IFNG, MAP2K1, CCR6, TNFSF8, TNFSF13B, CD80, FOXO1, FAS, CCND1, CD8A, CCL4, TGFB1, CCL5

Column: Table_1.docx-0-Target
Caption: used as an internal control. All primers used in this study are listed in **Supplementary File 1**  The primers for quantitative reverse transcription PCR  Click here for additional data file
Genes (8): CD8A, ROCK1, JARID2, IFNG, IL18RAP, IRAK2, GAPDH, IL2RB

Column: Table_1.docx-1-Target
Caption: used as an internal control. All primers used in this study are listed in **Supplementary File 1**  The primers for quantitative reverse transcription PCR  Click here for additional data file
Genes (9): CCND1, CCL5, FOXO1, FOXO3, GATA3, FOXP3, IL31RA, S1PR4, CCL4

Column: Table_7.xlsx-samples_exp_annot-Symbol
Caption: and their expression levels were quantified in a heat map ( Figure 4A and **Supplementary File 7**)  Selected immune genes expression analysis enriched in the “Cytokine–cytokine receptor interaction” pathway  Click here for additional data file
Genes (21): CD40LG, TNFSF11, TNFSF13B, IL17RA, IL31RA, INHBB, ACKR4, CCR8, IL2RB, TNFRSF25, IL17A, IL1R1, IFNGR1, CCR6, IL2RA, CRLF2, TNFRSF18, TNFRSF21, TGFB1, CCL20, CD4

Column: Table_5.xlsx-picked_up_genes-Unnamed_13
Caption: genes were mainly enriched in the “Cytokine–cytokine receptor interaction” pathway ( Figure 2C , **Supplementary File 5**)  Pathways for profile 3 gene enrichment and DEGs expression analysis enriched in the “Cytokine–cytokine receptor interaction” pathway  Click here for additional data file
Genes (7): TNFSF11, IL1RAP, IL17A, IL2RB, CCL20, CCR6, BMPR2
